Gene lists read by software from the paper's tables and supplementary files (Rummagene). Names were converted to human gene symbols, whatever the organism studied; row order is not kept.

Genes (370): A1CF, ABCA1, ABCC8, ABCG5, ACACA, ACACB, ACE, ACOX1, ACP1, ACSS2, ADAM17, ADD1, ADIPOQ, ADIPOR1, ADIPOR2, ADM, ADRB2, ADRB3, AGER, AGPAT2, AGRP, AGT, AGTR1, AGTR2, AHSA1, AHSG, AKT1, AKT2, ALB, ALMS1, AMH, ANGPTL4, APLN, APOA1, APOB, APOC3, APOE, AQP7, AQP9, ATIC, ATM, AZGP1, B4GALNT2, BCAR1, BCL2A1, BPNT1, BSCL2, CABIN1, CADM1, CANX, CAPG, CAPN10, CAV1, CBS, CCL2, CCN2, CCR2, CD14, CD36, CD59, CD68, CDC25C, CDK20, CDKL1, CEACAM1, CEBPA, CEBPB, CETP, CFD, CHI3L1, CHPT1, CIDEC, CISH, CKM, CNBP, CNR1, CNR2, CNTF, COG2, COL20A1, CPB2, CPT1A, CPT2, CREBBP, CRP, CST3, CUX1, CYP17A1, CYP19A1, CYP21A2, CYP2E1, CYP7A1, DBP, DDIT3, DGAT1, DGAT2, DHDDS, DIO2, DMPK, DPP4, DUSP1, EBP, EDN1, EEF1A2, EIF4E, ELOVL6, ENPP1, EPHB2, EPHX2, ESR2, FABP2, FABP3, FABP4, FADS2, FASN, FBXO32, FGF21, FOXA2, FOXC2, FOXO1, FST, G6PC1, GABPA, GAD1, GAD2, GANC, GCG, GCGR, GCK, GCKR, GFPT1, GGT1, GHR, GHRH, GHRL, GHSR, GIP, GIPR, GLP1R, GNAI2, GNB3, GPAM, GPD1, GPR83, GPX1, GRAP2, GRB2, GSK3B, GTF3A, GYS1, H6PD, HFE, HK2, HMGCR, HMOX1, HMX1, HNF1A, HNF4A, HSD11B1, HSD11B2, HSPA1A, HSPA5, HSPA9, IAPP, ICAM1, IDE, IGF1, IGF1R, IGF2, IGFALS, IGFBP1, IGFBP2, IGFBP3, IKBKB, IL18, IL1R1, IL6, IL6R, IL6ST, INPPL1, INS, INSR, IRS1, IRS2, JAK2, JPH3, KCNJ11, KL, KLK1, KRT18, LCAT, LCN2, LDLR, LEP, LEPR, LEPROT, LIPC, LIPE, LIPG, LMNA, LNPEP, LPA, LPIN1, LPL, LRP1, MAP2K1, MAP2K4, MAPK1, MAPK10, MAPK14, MAPK3, MAPK8, MAPK9, MAPKAP1, MAT2B, MC3R, MC4R, MFN2, MIF, MLXIPL, MLYCD, MSTN, MTOR, MTTP, MYD88, NAMPT, NFKB1, NFKBIA, NOS1, NOS2, NOS3, NPPB, NPY, NR0B2, NR1H3, NR1H4, NR3C2, NRF1, OGA, OGT, P4HB, PCK1, PCK2, PCSK1, PDE3B, PDHA1, PDK1, PDK2, PDK4, PDP1, PDPK1, PDX1, PGF, PI3, PIK3CA, PIK3CB, PIK3CG, PIK3R1, PLAT, PLEK, PLIN1, PLTP, PMCH, PNLIP, PNPLA2, PON1, PPARA, PPARD, PPARG, PPARGC1A, PPP1R13B, PPP1R3A, PPP5C, PRKAA1, PRKAA2, PRKAB1, PRKCA, PRKCB, PRKCD, PRKCE, PRKCQ, PRKCZ, PSMC6, PTEN, PTH, PTK2B, PTPA, PTPN1, PTPN11, PTPN3, PTPRF, PTPRU, PYGM, PYY, RARRES2, RBP4, RCBTB1, RELA, REN, RETN, RETNLB, ROS1, RPS6, RPS6KA3, RPS6KB1, RXRA, SAA1, SCARB1, SCD, SERPINA12, SERPINA6, SERPINB2, SERPINE1, SERPINF1, SHBG, SIRT1, SLC27A1, SLC27A4, SLC2A1, SLC2A2, SLC2A3, SLC2A4, SLC5A2, SMPD1, SNAP23, SNAP25, SOCS1, SOCS3, SOD3, SORBS1, SPAG8, SREBF1, SREBF2, SST, STAT3, STAT5A, STAT5B, STEAP4, STK11, SUGP1, TBC1D4, TCF7, TCF7L2, TFAM, TFAP2A, TIMP2, TLR2, TLR4, TNF, TNFRSF11B, TNFRSF1A, TNFRSF1B, TNS1, TRIB3, TRIM63, TSC1, TSC2, TTR, TUB, UBASH3B, UCP1, UCP3, UGCG, VAMP2, VCAM1, VDR, VWF, XBP1, ZNF318, ZNF365
Column: 1756-0381-6-2-S2.xlsx-supplementary_table_2-Gene_symbol
Caption: them connected to IR with an R scaled score (in Additional file 1: Table S**2**)  Additional file 2: Table S2384 genes that are linked with insulin resistance in Medline abstracts. Table S3. Gene disease profiles. Table S4A. Enriched drug terms. Table S4B. Enriched disease terms. Table S4A.2. Genes linked with enriched drug terms. Table S4B.2. Genes linked with enriched disease terms. Table S5. 131 genes that linked with osteoporosis  Click here for file

Genes (368): A1CF, ABCA1, ABCC8, ABCG5, ACACA, ACACB, ACE, ACOX1, ACP1, ACSS2, ADAM17, ADD1, ADIPOQ, ADIPOR1, ADIPOR2, ADM, ADRB2, ADRB3, AGER, AGPAT2, AGRP, AGT, AGTR1, AGTR2, AHSA1, AHSG, AKT1, AKT2, ALB, ALMS1, AMH, ANGPTL4, APLN, APOA1, APOB, APOC3, APOE, AQP7, AQP9, ATIC, ATM, AZGP1, B4GALNT2, BCAR1, BCL2A1, BPNT1, BSCL2, CABIN1, CADM1, CANX, CAPG, CAPN10, CAV1, CBS, CCL2, CCN2, CCR2, CD14, CD36, CD59, CD68, CDC25C, CDK20, CDKL1, CEACAM1, CEBPA, CEBPB, CETP, CFD, CHI3L1, CHPT1, CIDEC, CISH, CKM, CNBP, CNR1, CNR2, CNTF, COG2, COL20A1, CPB2, CPT1A, CPT2, CREBBP, CRP, CST3, CUX1, CYP17A1, CYP19A1, CYP21A2, CYP2E1, CYP7A1, DBP, DDIT3, DGAT1, DGAT2, DHDDS, DIO2, DMPK, DPP4, DUSP1, EBP, EDN1, EIF4E, ELOVL6, ENPP1, EPHB2, EPHX2, ESR2, FABP2, FABP3, FABP4, FADS2, FASN, FBXO32, FGF21, FOXA2, FOXC2, FOXO1, FST, G6PC1, GABPA, GAD1, GAD2, GANC, GCG, GCGR, GCK, GCKR, GFPT1, GGT1, GHR, GHRH, GHRL, GHSR, GIP, GIPR, GLP1R, GNAI2, GNB3, GPAM, GPD1, GPR83, GPX1, GRAP2, GRB2, GSK3B, GTF3A, GYS1, H6PD, HFE, HK2, HMGCR, HMOX1, HMX1, HNF1A, HNF4A, HSD11B1, HSD11B2, HSPA1A, HSPA5, HSPA9, IAPP, ICAM1, IDE, IGF1, IGF1R, IGF2, IGFALS, IGFBP1, IGFBP2, IGFBP3, IKBKB, IL18, IL1R1, IL6, IL6R, IL6ST, INPPL1, INS, INSR, IRS1, IRS2, JAK2, JPH3, KCNJ11, KLK1, KRT18, LCAT, LCN2, LDLR, LEP, LEPR, LEPROT, LIPC, LIPE, LIPG, LMNA, LNPEP, LPA, LPIN1, LPL, LRP1, MAP2K1, MAP2K4, MAPK1, MAPK10, MAPK14, MAPK3, MAPK8, MAPK9, MAPKAP1, MAT2B, MC3R, MC4R, MFN2, MIF, MLXIPL, MLYCD, MSTN, MTOR, MTTP, MYD88, NAMPT, NFKB1, NFKBIA, NOS1, NOS2, NOS3, NPPB, NPY, NR0B2, NR1H3, NR1H4, NR3C2, NRF1, OGA, OGT, P4HB, PCK1, PCK2, PCSK1, PDE3B, PDHA1, PDK1, PDK2, PDK4, PDP1, PDPK1, PDX1, PGF, PI3, PIK3CA, PIK3CB, PIK3CG, PIK3R1, PLAT, PLEK, PLIN1, PLTP, PMCH, PNLIP, PNPLA2, PON1, PPARA, PPARD, PPARG, PPARGC1A, PPP1R13B, PPP1R3A, PPP5C, PRKAA1, PRKAA2, PRKAB1, PRKCA, PRKCB, PRKCD, PRKCE, PRKCQ, PRKCZ, PSMC6, PTEN, PTH, PTK2B, PTPA, PTPN1, PTPN11, PTPN3, PTPRF, PTPRU, PYGM, PYY, RARRES2, RBP4, RCBTB1, RELA, REN, RETN, RETNLB, ROS1, RPS6, RPS6KA3, RPS6KB1, RXRA, SAA1, SCARB1, SCD, SERPINA12, SERPINA6, SERPINB2, SERPINE1, SERPINF1, SHBG, SIRT1, SLC27A1, SLC27A4, SLC2A1, SLC2A2, SLC2A3, SLC2A4, SLC5A2, SMPD1, SNAP23, SNAP25, SOCS1, SOCS3, SOD3, SORBS1, SPAG8, SREBF1, SREBF2, SST, STAT3, STAT5A, STAT5B, STEAP4, STK11, SUGP1, TBC1D4, TCF7, TCF7L2, TFAM, TFAP2A, TIMP2, TLR2, TLR4, TNF, TNFRSF11B, TNFRSF1A, TNFRSF1B, TNS1, TRIB3, TRIM63, TSC1, TSC2, TTR, TUB, UBASH3B, UCP1, UCP3, UGCG, VAMP2, VCAM1, VDR, VWF, XBP1, ZNF318, ZNF365
Column: 1756-0381-6-2-S2.xlsx-suppl_Table4B_2-Symbol; 1756-0381-6-2-S2.xlsx-suppl_Table4A_2-Symbol

Genes (128): ACP5, ADIPOQ, ADM, AGER, AHSA1, AHSG, ALPP, BGLAP, BGN, BMP2, BMP4, BMP7, CABIN1, CALCA, CALCR, CASR, CBS, CCL27, CD36, CDX2, CLCN7, CNR2, COG2, COL1A1, COL1A2, COL2A1, COL6A1, CSF1, CSH1, CST3, CTSK, CYP19A1, CYP24A1, CYP27A1, CYP27B1, DBP, DEPP1, DKK1, DMD, EEF1A2, ESR1, ESR2, ESRRA, FDPS, FGF23, FRZB, FSHR, FST, GHR, GRB2, HMGCR, HSD17B7, IBSP, IGF1, IGFBP2, IGFBP3, IGFBP4, IGFBP5, IL11, IL1A, IL1B, IL1R1, IL1RAPL2, IL36G, IL6, IL6R, IL6ST, IRS2, ITGAV, KL, LCT, LDLR, LEP, LEPR, LMNA, LOX, LRP1, LRP5, LRP6, MGP, MMP13, MRGPRF, MTHFR, NFATC1, NOG, NR1I3, OSM, PDE4A, PHB2, PLOD1, POF1B, PPARG, PRG2, PTGER4, PTH, PTH1R, PTHLH, PTRH1, RUNX2, S100G, SCYL1, SFRP1, SHBG, SIRT1, SLPI, SMAD1, SOST, SP7, SPAG8, SPARC, SPP1, TBX19, TGFB1, TGFB2, TGM2, TNF, TNFRSF11A, TNFRSF11B, TNFRSF1B, TNFSF11, TOR1A, TRAF2, TRAF6, TRPV5, TRPV6, VDR, VTN, WRN
Column: 1756-0381-6-2-S2.xlsx-suppl_Table5-Symbol

Paper: PMC3577498
